Paper: PMC11241229
Gene lists read by software from the paper's tables and supplementary files (Rummagene). Names were converted to human gene symbols, whatever the organism studied; row order is not kept.

Column: ijms-25-07144.nxml-Table_1-Enzyme
Genes (5): IDO1, USP9X, KYNU, KMO, QPRT
